Paper: PMC13076005
Source: Rummagene, which extracts columns of genes from supplementary tables. Genes are given as human symbols even where the study used another organism, and not in the table's order.

Column: NIHMS2160118-supplement-2.xlsx-marker_list-Unnamed_22
Genes (353): LRRTM4, PAK6, PRKACB, CNTN1, KCNIP1, FGF14, KIF26B, ZFHX4, DIS3L2, PSPC1, EXOC6B, ASTN1, GALNTL6, TMEM200B, LLGL2, RUNX1T1, CMTR1, NFASC, NALF1, SORCS3, RERE, ERC2, GPR155, RYR2, PTPRO, DOCK4, CCSER1, FRMPD4, GRIP1, EBF1, KCNMA1, MSS51, LIPE, PHKG1, FRMD4A, NRG3, XKR4, CNTN5, KAZN, ANKRD13C, SVOP, EPHA5, LY6G5C, PDE1C, FRMD5, RBMS3, ITPRID2, FAM20C, UBE4B, TMOD2, CDH18, TFEC, OR2AG1, LSAMP, BICD1, LRRC7, TRIO, MAGED4, APBA1, HS6ST3, DSCAM, ROPN1L, TYSND1, CNTNAP5, LHFPL5, PPP1R3D, SPATC1, GOLGA8A, AVL9, PCDH15, ZNF335, SCN3A, ZNF804B, ITGA9, GABRB1, GAS2L1, VASH1, ASPHD1, ANKMY1, SYT1, NAV1, SPOCK3, FAM174B, CACNA1B, SYT14, DSCAML1, PACRGL, ARHGAP33, ZNF850, SLC41A2, CLSTN2, TLR1, CACNA1C, VSIG10L2, NKAIN2, ATP8A2, SYP, SLC24A3, CACNA1E, SYN3, BANP, PDE6B, MME, GPR12, TNFRSF14, KCNJ10, DLG2, RALGAPB, PTPRN2, SPOCK1, PBX1, WWOX, NRXN1, CHL1, PSG4, NBEA, FSTL4, TYR, PLPPR1, EIF3C, ZNF554, RAPGEF6, MYO1D, PIP5KL1, ZNF101, LEKR1, PXN, RABGAP1L, UNC79, LINGO2, TARBP1, ELP1, AMZ1, ZNF697, TANC2, PCDH9, SGCZ, HIVEP3, NMNAT2, SNAP91, FBXL17, PCLO, MGAT4C, HECW1, LRRC56, CELF4, DNM3, ZNF385D, RGS7, TMEM268, CELF5, RAB3C, ESR2, PHACTR1, ABLIM3, CPEB3, GPR132, RIMS1, TSBP1, PPP3CA, FSTL5, POU6F1, ROBO2, ACSL5, POMK, CC2D2A, PIGU, CADM1, SYN2, CCER2, GRIA4, SPEF2, SLC8A1, TMEM272, DCLK1, ASIC2, KCNH7, RBP2, PEX14, PCNX2, C1orf226, ADGRL3, CDH9, CTDSPL, SLC4A7, GPHN, ANK2, TESMIN, PTPRR, SUSD2, DSC1, GRIA2, SMIM17, CTNNA2, LRP8, PCDHGA10, RBMS1, TENM1, PPP2R2B, ASTN2, PAK5, SEMA6D, TIMP3, SYT16, NRG1, CSMD2, GRID1, HIP1R, MAP3K3, CAMSAP3, DGKI, MTUS2, GOLGA8B, RORB, PLXNA4, HS3ST4, ANKRD36C, EBLN2, THSD7A, GARIN1A, SGIP1, DTNA, CLEC18B, CTNND2, OR8B12, CLASP2, NRG2, NKPD1, DOCK3, CACNA1D, TENM2, ANKRD18A, OTUD7A, ZFHX3, SAMD5, RUNDC3B, CACNA1A, SIRPA, SPMIP3, CSMD3, STIM1, PXDN, RIMBP2, MACROD2, RAPGEF4, NOL4L, LZTS1, LHFPL3, CACNB4, PTPRD, RSAD1, NAV3, UGGT1, CACNA2D3, PICK1, NCAM1, EGFR, PLAC8L1, CRACR2A, PRICKLE2, SLC8A2, CNTNAP2, MYT1L, CACNA2D1, TMEM179, ANKRD44, DIP2C, OPCML, RAP1GAP2, INHA, PKDCC, TMEM178B, ZDHHC13, SEZ6L, KCNIP4, SRC, SLC47A2, LAS1L, SLC4A10, MAP2, RPA4, NTM, AFF3, KLHL29, CNTNAP4, RBFOX1, CHTF18, GRIK2, MIOS, KCNC3, KALRN, ONECUT3, SORBS2, MICAL3, CHRM5, CHST11, PTPRJ, UGT8, MACF1, NEDD4L, RIMS2, TRAPPC9, CA10, PUM2, ANKRD36, ERFL, ANKRD36B, ATR, NRXN3, GALNT13, NEGR1, AUTS2, KCNB2, KLHL1, ENOX1, AKAP6, UNC5D, CSMD1, TNIK, BEND4, SCN2A, AGAP1, SLC2A13, DLGAP2, SCN9A, GPR82, MLXIP, PSG6, PPFIA2, PCDHGB4, KRTCAP3, IQCM, MED24, ANK3, ANKRD13B, SHANK2, XKR6, PBX3, ZNF443, CADM2, KCND2, UBE2O, GRIN2B, DISP2, ADARB2, FGF12, GABRB3, RALYL, CADPS, ADCY1, TMEM163, BRINP1, SLC39A5
